Paper: PMC11167438
Gene lists read by software from the paper's tables and supplementary files (Rummagene). Names were converted to human gene symbols, whatever the organism studied; row order is not kept.

Column: mmc1.pdf-1-Unnamed_1
Genes (25): RDH8, BCO1, DAO, TPMT, AKR1B15, NPRL2, P2RY14, AKR1C3, PAQR5, LSS, DEGS1, PTGFR, SCD5, AKR1B1, LDLR, CYP1A2, SULT1A1, RFX3, METTL6, SULT1C4, CYP2A6, FZD7, SULT2A1, AKR1C2, CD1C

Column: mmc1.pdf-2-Gene
Genes (6): SLC5A2, FDFT1, PDE7A, SIRT1, VKORC1, RORA

Column: mmc1.pdf-3-Unnamed_1
Genes (25): AKR1C3, KLHL36, PAQR5, FOLR2, PNKP, CNR2, FOLR3, DHRS7, SLC5A2, SIRT1, AGPAT3, HSD17B1, BCO1, RDH8, EGF, TET1, STARD3, FDFT1, HSD17B14, UXS1, EBPL, UGT1A10, KDM5C, FKTN, DHRS11

Column: mmc1.pdf-5-Unnamed_1
Genes (25): CNOT6L, DDAH1, HERC5, PIEZO2, TENM4, SLC27A2, DENND1A, RYR1, OR52N5, RNMT, ADPRM, NTSR1, STARD8, AKR1D1, NF1, ORM2, BCHE, PCDH15, KLHL21, ITGA4, SLC22A14, SLC35G1, DNHD1, OPRM1, FOXRED2

Column: mmc1.pdf-7-COX1
Genes (5): MT-CO2, SLC6A3, SET, PDE4D, PDE3A

Column: mmc1.pdf-8-Unnamed_1
Genes (5): ADORA2A, ADRB2, HTR2A, ADRB1, ACHE
